Paper: PMC9256927
Source: Rummagene, which extracts columns of genes from supplementary tables. Genes are given as human symbols even where the study used another organism, and not in the table's order.

Column: Table_1.XLSX-Sheet1-gene_ID
Caption: according to importance were obtained by XGBoost feature selection, which could distinguish sample types (**Supplementary Table S1**)  Thirty-seven feature genes obtained based on the XGBoost algorithm  Click here for additional data file
Genes (35): AAMP, ACVR1B, ALAS1, ASB2, BAD, BNC1, C5orf15, CBFB, CD24, CD59, CEP112, CES1, DPCD, DUOX2, EEF1G, EMCN, HDAC10, KATNIP, KRT8, NR2F6, OAS2, POLR2J3, RNF141, RPL10A, RPL13, RPL3, RPL4, RPLP0, RPS8, SH3BP5, SMAD3, SNX14, SPMIP6, TNFRSF19, XAF1
